Gene lists read by software from the paper's tables and supplementary files (Rummagene). Names were converted to human gene symbols, whatever the organism studied; row order is not kept.

Genes (34): ITSN1 CYP19A1 ARSG KALRN PAK3 GUCY2D TRAIP H3-3A F8 SRRM1 IGF2BP3 BCL11A GRM1 XPO1 IPPK EYS CTNNA1 ADCY9 RBM22 BAZ1A PABPC1L HNRNPA2B1 PPP2R3A UPK3A LAMA5 UNC80 TP53 ABCD3 KRT16 DYNC1H1 WNK1 FAT1 ADA LRTOMT
Column: CAS-114-4664-s005.xlsx-Sheet3-Unnamed_3
Caption: sequencing and detected various gene mutations, including TP53, with allele frequencies above 99% (Table **S2**)  Table S2  Click here for additional data file

Paper: PMC10728021
